Paper: PMC5769239
Source: Rummagene, which extracts columns of genes from supplementary tables. Genes are given as human symbols even where the study used another organism, and not in the table's order.

Column: ol-15-01-0121.nxml--Gene
Genes (15): AURKA CAV1 CDC20 DDIT3 FOXM1 GAPDH IDI1 IGF2 MYBL2 PGK1 RAP1A RRM2 SCD SERPINE1 SESN2
